Paper: PMC11565378
Source: Rummagene, which extracts columns of genes from supplementary tables. Genes are given as human symbols even where the study used another organism, and not in the table's order.

Column: mmc1.xls-Table_3-Table_3_The_genes_identified_using_Ingenuity_Pathway_Analysis_IPA_that_are_associated_with_mesenchymal_stem_cells_and_play_a_key_role_in_osteoarthritis_OA
Genes (28): ADIPOQ, BMP2, CREBBP, CTNNB1, DKK1, FGF2, FGF8, GDF2, HIF1A, ITGA1, MMP9, MTOR, PGF, PPARD, PPARG, PPARGC1A, PTGS2, RARRES2, RUNX2, SIRT1, SMAD3, SOX9, SP7, TGFB1, TNF, VEGFA, VEGFC, WNT3A
